Source: Rummagene, which extracts columns of genes from supplementary tables. Genes are given as human symbols even where the study used another organism, and not in the table's order.

Genes (10): CXCR4, LGR5, GLP1R, CXCR3, CCR9, CCR2, CCR5, PTGDR2, CCR8, CCR4
Column: v1.xml-Table_1A-Target

Paper: PMC3729224
